Paper: PMC9844034
Source: Rummagene, which extracts columns of genes from supplementary tables. Genes are given as human symbols even where the study used another organism, and not in the table's order.

Column: 12935_2022_2836_MOESM2_ESM.xlsx-S2-Table_S2_The_association_between_CRG_expression_and_drug_sensitivity
Caption: SYBR® Premix Ex Taq™ kit (Takara, Dalian, China) according to the manufacturer's instructions. The **2**  Additional file 2: Table S1. Primers used in this study. Table S2. The association between CRG expression and drug sensitivity. Table S3. Data set information included in this study for cuproptosis classification. Table S4. Univariate Cox regression analysis of CRGs in PAAD patients. Table S5. Univariate Cox regression analysis of differentially expressed genes (DEGs) in PAAD patients. Table S6. Multivariate Cox regression analysis for the cuproptosis signature based on 10 DEGs. Table S7. The activation states of biological pathways between the two cuproptosis score group by GSVA enrichment analysis. Table S8. Gene set enrichment KEGG analysis results based on the signature in the TCGA cohort. Table S9. Correlations between DLAT expression and clinicopathologic characteristics of PAAD patients. Table S10. Univariate and multivariate Cox regression analyses of prognostic variables in PAAD patients
Genes (10): CDKN2A, DLAT, DLD, FDX1, GLS, LIAS, LIPT1, MTF1, PDHA1, PDHB

Column: 12935_2022_2836_MOESM2_ESM.xlsx-S4-Table_S4_Univariate_Cox_regression_analysis_of_CRGs_in_PAAD_patients
Genes (11): CDKN2A, DLAT, DLD, FDX1, GLS, ID1, LIAS, LIPT1, MTF1, PDHA1, PDHB

Column: 12935_2022_2836_MOESM2_ESM.xlsx-S5-Table_S5_Univariate_Cox_regression_analysis_of_differentially_expressed_genes_DEGs_in_PAAD_patients
Genes (41): ALKBH8, ARL6IP6, ATPAF1, AUH, BCDIN3D, CCDC28A, CDH2, CLTC, CWF19L2, EFR3A, EXOC6, FOXN2, FUBP1, HERC4, HNRNPA3, ID1, ITCH, KLHDC2, KPNA5, LIAS, MTFR1, NPAT, NUDT12, OSGIN2, PHF20L1, RASA1, RFX7, RIF1, SF3B1, SUZ12, TBC1D23, THAP2, UBR5, UBXN7, USP37, XPA, XPO1, XRN1, ZNF143, ZNF148, ZNF654

Column: 12935_2022_2836_MOESM2_ESM.xlsx-S6-Table_S6_Multivariate_Cox_regression_analysis_for_the_cuproptosis_signature_based_on_10_DEGs
Genes (11): ALKBH8, ATPAF1, CCDC28A, FUBP1, ID1, KPNA5, NUDT12, RASA1, RIF1, THAP2, ZNF148
